Paper: PMC7226368
Gene lists read by software from the paper's tables and supplementary files (Rummagene). Names were converted to human gene symbols, whatever the organism studied; row order is not kept.

Column: Table_2.xlsx-GO_Cellular_Component_2018-Genes
Caption: Terms are showed in Figure 6A. Results of the GO analysis are given in **Supplementary Table 2**  GO Analysis  Click here for additional data file
Genes (12): ALB, CDKN1A, HBEGF, JUN, KLF6, MCL1, NFE2L2, PLAU, PLIN2, SLC25A24, TNF, ZFP36
